Gene lists read by software from the paper's tables and supplementary files (Rummagene). Names were converted to human gene symbols, whatever the organism studied; row order is not kept.

Genes (10): CASP3 IL6 MAPK8 VEGFA AKT1 JUN MAPK3 EGF PTGS2 MAPK1
Column: IPHB_60_2101671.nxml--Target_name
Caption: EGF, PTSG2, and MAPK1 were the top 10 nodes in terms of degree value (**Table 2**)  Characters of ten core therapeutic targetsAKT1IL6MAPK3VEGFACASP3JUNMAPK8EGFPTGS2MAPK1

Paper: PMC9359200
